Gene lists read by software from the paper's tables and supplementary files (Rummagene). Names were converted to human gene symbols, whatever the organism studied; row order is not kept.

Genes (11): BRCA1 BRIP1 BRAF BRCA2 MTOR NF1 KRAS ERBB2 FANCA RAD51C ATR
Column: 13048_2025_Article_1911.nxml-Table_2-Biomarker; 13048_2025_1911_MOESM1_ESM.xlsx-Supplementary_Table_4-Unnamed_5

Genes (50): MSH3 PPP2R1A BRAF RB1 BRCA2 MTOR CDKN2B MDM2 FGFR2 PARP1 GRIN2A MUTYH SOX9 NF1 AKT2 NRAS CCND1 RUNX1 ERBB2 NUP93 RAD51C MYC B2M KRAS CDK4 ARID1A ATR MYCN FANCA ASXL1 FGF6 APC MYCL BRIP1 ARID2 BRCA1 FGF3 CCNE1 LAMP1 MGA NRG1 TP53 LZTR1 FGFR1 PIK3CA ZFHX3 SPOP FANCE ERBB3 FGF23
Column: 13048_2025_1911_MOESM1_ESM.xlsx-Supplementary_Table_2-Unnamed_4

Genes (30): BRAF NF1 CCNE1 MYCL RAD51C FGFR1 PTEN ZFHX3 FGF3 KRAS KLHL6 TP53 ARID1A FGF19 AKT2 PPP2R1A SOX9 BRCA1 FGF4 SPOP ERBB3 BRCA2 MYC MDM2 FANCA ERBB2 FANCE CCND1 ASXL1 RUNX1
Column: 13048_2025_1911_MOESM1_ESM.xlsx-Supplementary_Table_5-Unnamed_6

Genes (55): FGF3 AR FGF9 CCND1 FGFR2 LAMP1 MYCL ATM RAF1 BRCA1 MYCN FGFR4 ESR1 FGF6 AKT2 FGF8 PTEN CCNE1 FGF1 TFRC FGF19 MDM2 RICTOR ALK ERBB3 CHEK2 FGF2 FGF10 BRAF FGF14 FGF7 ERCC1 FGF4 FGF23 MDM4 CCND3 PIK3CB MET FGFR3 RET BRCA2 KRAS FGF5 CDK4 NRAS JAK2 RPS6KB1 ERBB2 NRG1 CDK6 FGFR1 MYC PIK3CA PDGFRB CHEK1
Column: 13048_2025_1911_MOESM1_ESM.xlsx-Supplementary_Table_7-Unnamed_1

Paper: PMC12772097
